Gene lists read by software from the paper's tables and supplementary files (Rummagene). Names were converted to human gene symbols, whatever the organism studied; row order is not kept.

Genes (21): CLU, BMP2, HMGCR, LDLR, CYP51A1, FOXC1, ACAT2, SQLE, ZEB1, GAPDH, FOXC2, MSMO1, DHCR24, INSIG1, LSS, FDFT1, HMGCS1, HSD17B7, ZEB2, TWIST1, DHCR7
Column: 41419_2018_965_MOESM2_ESM.docx-0-Gene_name
Caption: assay, colony-formation assay, wound healing assay, transwell assay, and FISH were performed as described previously**1**  Supplementary table 1

Paper: PMC6148000
